Gene lists read by software from the paper's tables and supplementary files (Rummagene). Names were converted to human gene symbols, whatever the organism studied; row order is not kept.

Genes (123): APOBEC3A, TMEM170B, BCL3, IFNAR1, TRAK1, PLEKHA1, MAP2K3, JADE1, LDAH, SPART, CMPK2, SLC20A1, VRK3, MUC20, ENO3, NCKAP1, ASH2L, TRAPPC12, CXCR6, FADS1, VAMP3, GSAP, PDLIM7, EDAR, ACCS, ASNS, GSDMB, DYTN, ELF2, ABHD5, METTL4, EXT2, QTGAL, AKAP13, SETBP1, IL1R1, VIL1, F2R, MTARC1, MS4A14, CORO1C, FAXDC2, TOGARAM2, CXCL5, CDCA7, TRMT112, COL17A1, ATP6V1E2, VMP1, IGF1R, ZNF79, DLG5, SLC49A4, CR1, PRICKLE1, COL11A2, LAPTM5, UBAP1, GABBR1, NOP10, KLF1, AZIN1, DR1, FAM110B, RPH3A, SPSB1, RIPOR2, MATN2, STIM2, KRT23, CYB561, PRAM1, TARBP1, SRGN, DSC1, TRMO, CAMLG, CRIPT, LIPC, KBTBD11, PSMB9, LTBP2, HFE, MAT2A, MAP3K2, PTPRM, GRN, FRAT1, ISG20, GNMT, SCAMP2, ITGA2, SHISA4, IL1B, CD36, TMEM176B, GFUS, BAX, TFDP1, FECH, NFE2, B4GALT3, VPS11, TSPO, CLSTN3, SP140L, DAGLA, KYNU, SNAPC5, USP3, LDLR, SLC38A5, PTCH1, PCTP, SIGLEC5, IL15RA, HNRNPH1, IL10RB, SH2D1B, NCF1, SLC6A12, NRG1, GCLC
Column: DataSheet3.csv--exposure

Genes (89): WDSUB1, OASL, SESN1, MFAP3L, TMTC1, PTPA, COL17A1, ACO1, ARHGDIB, P3H2, PTCH1, KAT2B, CNDP2, VMP1, GIPC3, GRN, NSUN7, C21orf58, PRDM15, INKA1, ZNF746, ALDH9A1, DOP1A, STX2, CARD8, C4orf33, JADE1, CR1, PRRG4, SCP2, TMEM9, GREM2, IL18RAP, HERPUD1, TTC38, CDCA7L, BEND7, HYAL3, PIM3, TSPYL4, TNNC2, CDKAL1, CD36, BCL3, ASCC2, RNF144B, PIAS1, FMNL2, RIOK3, CRAT, SPATC1L, STOM, GSAP, IL1B, POR, FAM120B, BEGAIN, MRPS6, TUBB2A, CDC42EP1, FNDC3A, IGF1R, FRAT1, GFRA2, NCF1, RBM6, GRAP, ATF7IP2, NCR1, SRGN, MRPL53, RIC3, LGR6, IFIT1, CLEC7A, SCRN1, TLE1, PNMA1, PCTP, NFE2, FADS1, SLC6A12, NRM, GCLC, TACSTD2, RASGRP3, PRICKLE1, IFI16, B4GALT5
Column: DataSheet4.csv--exposure

Paper: PMC11358062
